Gene lists read by software from the paper's tables and supplementary files (Rummagene). Names were converted to human gene symbols, whatever the organism studied; row order is not kept.

Genes (30): PGLYRP2 STAT5B ATP1A1 A2M C5 CACNA2D1 ABCG2 LAP3 NCF1 HMGB1 CXCR1 C4A TLR4 CLU CD4 STAT5A PGLYRP1 CD14 CXCR2 TLR2 MBL2 TF TRAPPC9 NCF4 CXCL8 MASP2 JAK2 PRMT2 CD46 LBP
Column: Table_1.docx-0-Official_Gene_ID
Caption: of the above-mentioned genes. For this purpose, we collected all the genes (mentioned in **Supplementary Table 1**)  Click here for additional data file

Paper: PMC9997099
